Paper: PMC5383107
Gene lists read by software from the paper's tables and supplementary files (Rummagene). Names were converted to human gene symbols, whatever the organism studied; row order is not kept.

Column: pone.0174984.s005.xls-TableS3-ABCTrans_seqs_csv-Category
Caption: I identified 187 ABC transporter / multidrug resistance protein contigs from several sub-families (**S3 Table**)  C. morosus transcriptome contigs identified as ATP-binding cassette (ABC) transporters.ABC transporters were identified with a profile hidden Markov model search [41] of the transcriptome with an ABC transporter PFAM domain query [42]. ABC transporter names are given with subfamily letter and subgroup number when identifiable. “Differential expression” is based on significantly (p<0.05 based on Cufflinks analysis of the test statistic) higher differential expression in the tissues as follows: AoM = Appendices of the Midgut, excretory = AoM & MpgT, MGWall = Midgut Wall, midgut = AoM & MGwall, MpgT = Malpighian tubules, no = no differential expression, rear = MpgT+MGWall, zero = no significant expression in any tissue type.(XLS)  Click here for additional data file
Genes (19): ABCG5, ABCD3, ABCF2, ABCA1, ABCE1, ABCG1, ABCA2, ABCB10, ABCG4, ABCC11, ABCF3, ABCG8, ABCF1, ABCD2, ABCB7, ABCB6, ABCC8, ABCA3, ABCB8
